Paper: PMC8144171
Gene lists read by software from the paper's tables and supplementary files (Rummagene). Names were converted to human gene symbols, whatever the organism studied; row order is not kept.

Column: ott-14-3335.nxml--Downstream_Target
Caption: studies have indicated that miR-335 affected proliferation and apoptosis in a variety of cancers (**Table 2**)  MiR-335 Regulates Cell Proliferation and Apoptosis in Various Cancer TypesICAM-1SHHBCL-W and SP1Tra2βSOD2CUL4BCPNE1ROCK1SurvivinRASA1LDHBMEF2DJMJD2CBCL-WCRKLOCT4EGR3PPP6C
Genes (15): BCL2L2 CPNE1 CRKL CUL4B EGR3 ICAM1 KDM4C LDHB MEF2D POU5F1 PPP6C RASA1 ROCK1 SHH SOD2
